Gene lists read by software from the paper's tables and supplementary files (Rummagene). Names were converted to human gene symbols, whatever the organism studied; row order is not kept.

Genes (9): AK1, AK2, AK3, AK4, AK5, AK6, AK7, AK8, AK9
Column: TSWJ2024-5080176.nxml-Table_1-Code

Paper: PMC10957254
